Paper: PMC4054827
Source: Rummagene, which extracts columns of genes from supplementary tables. Genes are given as human symbols even where the study used another organism, and not in the table's order.

Column: gb-2013-14-5-r42-S2.XLSX-Table_S1_Stringent_aDMPs-Unnamed_6
Caption: a mean β of 0.031 (3.1%) per year. Adding a further stringent cutoff of >**2**  Additional file 2Supplementary tables and legends  Click here for file
Genes (711): RHBDL3 ZCCHC24 PAX5 ITPKB TTYH3 GLI2 CYP2W1 DHRS7C CC2D2A C6orf132 NECTIN4 PLXND1 SPEG CA5A UNK CYP27A1 AHDC1 HLX ERGIC1 ZNRF3 EMID1 WNT4 TMOD3 ASCL2 MSANTD3 RALBP1 ESPN BFSP2 SEMA4D PLD5 SERGEF MAP3K6 HRG CELSR1 XPO6 COL23A1 TRPM4 RHOBTB2 GLIS2 PLEKHA2 SLC38A10 PCGF3 WNK2 CCDC85C VWA7 SLC17A5 SLC2A5 FHDC1 FGR USH1G TNK1 CAVIN2 NKX2-8 FBRSL1 CRAMP1 TNFRSF10D TGM3 HTRA4 GMDS AGBL1 TRAM2 RAC3 TTC24 PTGDR2 ZBTB38 PLEKHA8 TBKBP1 INO80 B4GALT3 PGGHG NXN GPRC5A AQP1 RXRA LOC728392 ST14 TAF4 DAPK2 LRIG1 GLIS1 ZNF589 C1orf21 PTCD2 CCL22 IRX4 CLPB CACNG1 TRANK1 SHANK3 MAP7D1 TVP23A IQSEC1 SEMA6C TACC1 DNAAF5 TGFBI CNKSR3 MRC2 LRP5 MEX3A PRRT3 MYO10 C8G SORCS2 SMYD4 EIPR1 ABTB3 KRT19 DCBLD1 TRIM72 ARHGAP44 DVL1 DIP2C TGFB1 DAAM2 GGT7 CIAO3 SLC2A10 HTRA3 KDM4B MPPED1 ESYT2 CGN EHD3 S100A14 COL27A1 BARX1 ADAM10 GLYR1 COG7 PIEZO1 SH3BP2 TRAPPC12 RFTN1 RAB11FIP5 WNT7B BCAR3 SOX10 EBF4 WFIKKN2 PRKCE CCR1 SOX7 TTLL10 PUM3 ST3GAL4 SLC12A7 TMEM175 VSTM4 KLHL29 UBE2F KRT79 MDFI SLC12A8 LOXL3 VPS4A VTI1A HABP4 METRNL CRIP2 CCT4 TMIE WSCD2 PDZK1IP1 FAM53A CBARP SAXO1 ATP8B1 TSNARE1 NKD2 TMEM140 MEX3C ZNF862 TENM2 PEAR1 PXDC1 TXNRD2 LYPD2 SORBS2 SLC1A2 FAM171A2 SLAMF8 LTO1 ALOX12 PDZD2 GRAMD1B EYS RAI1 GNG7 LMNB2 C2orf81 RNF207 ERRFI1 SHANK2 IGFBP2 LHFPL6 PRKCA KIF12 RUFY4 SPATA24 RSPH14 HEG1 COL5A1 PLXNB2 FBXO2 WNT10B DPM2 FSTL1 FOXL2NB KLF9 CDC42EP1 OLFML3 AQR OSR1 PROSER2 SLX9 ASPSCR1 CCNY NHSL3 TMEM139 TTC22 TBC1D16 TNS3 CLMB PPP6R2 GTF3C1 GSTM5 VSX2 WWOX NPL GALNT10 SUFU VIT CPSF4L ZNF410 ARHGEF16 SAFB2 MYO1D EPC1 SNN ASIC5 ZC3H3 SEL1L3 COL9A2 KCNC1 TREH RALB ATXN7L1 MKX RCAN2 TM7SF2 LZTS1 RBM25 HCN2 MYO15A LIMK2 ARL15 TNRC18 ELL SSU72 GJC2 OTOP3 ULK3 SPTSSB TMEM154 NUAK1 HS1BP3 ANKRD44 SOAT2 CRTAC1 ACAP2 CDH22 NOTUM WBP1L EVPLL SDK2 WDFY4 LBX2 AQP6 SLC30A10 POR LCN2 INTS11 PAQR7 IGF2BP3 ECE1 CD248 GPRIN1 PHOX2A GUCA1A UST TSLP GPR132 ATP1A2 KLF2 C1R ZNRF1 INAVA ZNF426 RCSD1 HLF NUAK2 PNMA1 PTN CACNA2D3 CEP72 MUC21 RORA NOD2 DUSP2 SLC22A3 ABR ARAP3 CELF2 CDH5 LSP1 RPH3AL PPP1R14A RBMS2 CORIN PTGR3 KCNK3 CSTB MCHR1 PTPRJ MN1 SCD CLNK CES4A INTS1 TANGO6 VAC14 STK40 POLA2 ITGB7 SOST ANP32B SLC44A4 PAX9 HLA-B MAP1LC3B2 ABCA1 MAML3 UNC5B TCF7L1 BEND6 STBD1 EXOC3L4 SLC7A5 IQCF6 EVL CLYBL EHBP1L1 CCDC88B TMEM184B D2HGDH FBXL14 LBH MVB12B UAP1L1 SGPP2 TMTC2 VXN SH2D6 PLA2G4E NTNG2 ELF5 CUL1 ZBTB12 ETV5 CD19 PSORS1C1 VSIG2 DHRS3 NUMA1 MCUB PDZRN4 PINX1 TGM6 CSTL1 ZFYVE28 SOX13 TRIM62 SLC45A4 CUEDC1 EFCAB14 P3H3 FBXL18 DNAJC1 MACROD1 NBEAL2 GPHA2 SYT12 ODF2 TCN2 LYZ TBCD CLMN IFFO2 SCN8A DDX23 PFN3 EEF2K THSD4 METRN RTN4RL1 ERC2 IFRD1 GAS7 ASB2 S100A5 NEURL1B TBC1D8 CCNJL CDKL2 ACVR1B NFIX KRT4 GPR25 MAPRE1 SIT1 MAP3K14 AKNA ATAD2B HLCS FGF2 RTP4 SH3RF3 STARD10 LRBA TTC9 LAD1 PLEKHA6 HLA-E MORN1 ADAP1 DAP SLC27A1 AACS TTYH2 ZHX2 MYO15B N4BP3 FAM20C KISS1 TSPAN5 EPN3 PTCRA KLF11 SPTB TEX26 PPM1F XXYLT1 AHNAK INPP5J PHLDB3 TTBK1 OR5H2 CCDC17 IKBKB CLDN4 EPS8L1 NYNRIN ZNF75A MYO1H KLHL21 PGAP3 PPP1R7 TAP1 PSKH2 NOS1 TP73 MYT1L KCNG1 ATP6V0D1 NR2E1 SLC22A4 RASA3 KCNK5 XKR6 LDLRAP1 CXXC5 CRB2 ZMIZ1 CHL1 PPP2R2C PBX1 MAB21L4 FAM219A SPRING1 BST1 EXD2 ABCA3 CES3 PRKCH ANP32A VWF ARHGAP31 STOX2 RAB3B GPX3 SLC9A3 CLDN7 LAMB1 CAPN14 PLSCR3 APOBR TOM1L1 ATP8A2 CLDN15 RIPK1 CHRDL2 IL7 COL18A1 PIGT TMEM59L FGF17 SLX4 SPTBN1 CCDC24 SNX29 PLAC9 CYP3A4 CERS4 CDH3 RAD9A HIVEP2 DNAAF9 DTX4 STAT5A ZNF710 KCNH3 TMED10 NPM2 PSMB10 MAN1C1 KLHL35 ODAM GDPD3 MYH7 ABCA4 POLQ C22orf15 SERPINA6 LTBP2 CCDC74A SDR16C5 RIN3 WDFY2 ANKRD39 KPNA6 TM4SF4 BMP7 CCDC9 TRIM71 PRDM11 GRIP2 MIGA1 CAMTA1 S100P RASSF9 EXOC3L2 KLHDC4 PPFIBP2 TMEM61 ZFR KRT9 FGD6 MRPL23 SRL ZFTA ZDHHC24 VPS37B PNKP ZNF428 TMEM190 ZNF775 GATA6 GRK2 ZNF598 VDAC1 OPLAH CUL3 CSNK1G2 CREG2 TMEM250 HSD17B2 CCDC149 DGKI MTMR7 C9orf50 MARCKS CIMIP1 YWHAG ERICH1 LPCAT1 MXRA8 ZNF469 SPATA3 PLD4 LRG1 HGS PLXNA2 INPP5A TMEM181 PIP4K2A TMC8 ZNF423 EFNB2 BIK FNDC3B LRMDA NTN1 ARL3 KRT74 FAM53B ADARB2 ARHGAP35 LSM4 PAPPA SECTM1 TRAK2 CRIM1 SOX5 TBC1D24 EPAS1 SH3GL1 TCAF1 SNTG2 LMX1A ANKFY1 NTF3 HSPA4 TMEM120B CAPZB MINDY4 FAM193A ARHGAP32 KLHDC7B HYAL4 YJEFN3 AP2A2 NADK C17orf67 RERG TREM1 FFAR2 SEC16B ACAD11 SCGB1A1 ALOX5 C1QL4 MYLK4 SDCCAG8 SIK1 FYB2 FZD5 SLIT3 GDF6 CACNA2D4 ARID3A PARD3 USP40 KATNIP ZDHHC1 PEAK3 SLC9D1 SRSF12 LIPG MAML2 OSBPL10 MTA1 TRAF2 ZNF628 CD72 HRC GPAT2 IKZF4 TMEM26 PARVA DAGLA EIF2AK4 ULK1 ERLIN2 SNED1 QTGAL RAD18 TNXB CFAP251 ESRRA EGFL8 GSX2 SH3BP4 TDRP PDYN GXYLT2 ID3 PIP5K1C RNF208 WWP2 GALNT18 KIF13B EDAR CYP2E1 EVC SKI EEFSEC SLC43A2 ANKFN1 PYY PIGS

Column: gb-2013-14-5-r42-S2.XLSX-Table_S4_aDMRs-Unnamed_13
Caption: a mean β of 0.031 (3.1%) per year. Adding a further stringent cutoff of >**2**  Additional file 2Supplementary tables and legends  Click here for file
Genes (763): TMEM184A PABPN1L CXXC5 VAPA PPP1R18 GRIP2 MTX2 CIAO3 SPATS2 SCG5 NECTIN1 RHOBTB1 PARS2 IQSEC1 GPT2 COL18A1 CDH5 H3C6 SACK1H PSD2 EIF2B2 EHBP1L1 SULT1C4 MSLN FRMPD2 PRX TNIP2 MLN SLC39A14 CFAP46 BTNL8 CARD14 KIAA0513 SEZ6 APOC1 EXOC3L2 FOXK1 SLC35G2 ZNF710 TTYH3 DNALI1 DUSP1 MND1 MPP3 CRYL1 SMOC2 TCEA3 NEURL1B PLXNA1 MYO15A TPRG1 DHX58 ZFPM1 IGFALS TMEM51 CD300LG KATNB1 SFRP2 BCKDK RPS6KL1 JAK3 CPXM2 VWF ST3GAL2 PROK1 CYP11A1 HDAC4 GSX2 KIFC1 LIMCH1 FBXO21 PTBP1 TGM1 TAP1 TNFSF13B DROSHA GDNF TRIM10 HIGD1A ACOX3 OTOP3 SBK1 RACGAP1 ZP1 TDRP C11orf21 CASQ1 SPMAP2 ZFP36L2 NCOR2 GNAI2 RTKN MAP1LC3B2 SDCCAG8 PROP1 CCM2 XRCC3 MUC2 MYOZ2 MTPAP NKD2 CCDC8 TULP4 PDZK1IP1 FBXO2 GJB6 LDB3 STK32C SEMA4C SDHAF2 FREY1 DICER1 CD52 LRFN3 ZNF273 AFAP1 C11orf58 JPH3 CXCR5 GRIN3B TMEM190 TMEM204 GPT RAPSN TAC3 DLX5 MYLK2 PRRT1 AMT LSM7 RASSF1 OAS2 SLC12A7 GNB3 NKX2-8 CAPN2 KRT80 METRN PAPOLA VSIG2 SORBS2 TOLLIP MYO7A S100P ARHGEF10 DLEC1 EML1 TGOLN2 MUC21 CBFA2T3 CRYGD GAL3ST3 PIP5K1C TIMP2 MYORG RUNX3 SERPINA12 KCP FAM53A PLEC COASY TCP11 OSGEP TUB PEAR1 TRIM27 SPO11 PDXK CAPN9 RIN2 TP73 FLRT1 WNT9A HS6ST1 NEUROG1 PLCB3 SCN4B MT1E GJC2 ZBTB7A TNXB TPPP3 DNAAF5 STMN1 DES AANAT ELOVL2 SYT13 SLC30A10 NENF TRPM4 RORC ZNF296 TREH MBD6 PRSS55 PACS2 FHIT CDH3 MDFI CCNI2 KLHL25 C1QL4 OSBPL5 TRAPPC9 CSF3R TCEA2 JARID2 OASL PBX1 TSPO2 LTBP3 TUBB6 CDH22 PTGDR2 SLC23A1 SLC66A1 ARPIN-AP3S2 RRP1 PCDHGC5 MRC2 ID3 PRM3 TEKT1 GAA COPS6 SLC25A47 RINL STK24 SEMA3B ASPSCR1 NDST1 ZBTB40 BAIAP2 NR2E1 STX4 TTC8 ATP5MC2 NUDT1 TAMALIN GPR25 PBX2 RAB42 SLC35C1 CCN6 ANKMY1 SORL1 COA6 CFTR AJAP1 CD4 PLCH2 GPHA2 ZAP70 POLRMT NPIPB7 CSF3 PLPP2 AGO2 GLMP TBKBP1 NOX4 HSD17B12 SCNN1D MIS12 ANGPT2 VPREB1 TMEM240 ZNF703 FKBP10 SH2B2 ATPAF2 INF2 DLL1 TF USP44 CSF2 ELF5 MEIS2 CHRNA9 TRIM39-RPP21 GSTP1 MYO1C NWD1 CUX1 FKBP9 EMILIN1 GRAP2 SLC22A8 RIN1 MVK WNT5A RNF213 PPIAL4A ASCL3 SIPA1 SLC60A1 XAF1 RGMA PDYN SLC44A4 UPP1 EGFL8 ASCL2 MEGF10 CALM2 SLC4A11 DPM2 TCIRG1 CHAD NME5 RRAGC SPG7 KAZALD1 MYH7B MACROH2A1 RER1 PNLIPRP2 TRIM7 FOXO1 IFFO1 IRAG1 PALLD HYAL2 CKB TRMT112 MLC1 TNFAIP3 NFATC4 DNMT3A PDCD1 CENPM KLF6 SSTR5 TPCN2 KCNQ1 AGAP1 NECTIN4 LSG1 SOX7 MCF2L TTLL10 CYP2E1 LCAT FADD CDX1 TMEM26 THY1 F7 HOXA3 TP53I13 APOA1 GP5 SIGIRR MMRN2 PLEKHA2 TMEM140 SLC7A5 NUAK1 PRKAR1B ICAM4 SMIM20 SEC31B SKIC2 CALML5 HRC IFITM1 ATG101 NFRKB PXDNL STRIP2 EDRF1 GPRC5C KCNQ5 SCAND3 COX19 CLDN4 RSPH9 MX2 VEPH1 KRT9 C1QTNF9 OPLAH SLFN11 ARHGAP27 ASB2 TMEM175 PHYKPL ABR CROCC IBA57 LY6G5C LZTS1 CMTM2 SLC43A2 PITPNM2 SGPP2 RPTN ZNF490 KIF12 MAP1A CATSPER4 PFN3 CITED4 HIKESHI POLG HORMAD2 EDAR SLC29A1 NOSIP ATOH8 HLA-G PSCA DLX4 PRKAG3 SOX2 DHRS3 RBP1 M1AP TRAPPC12 KLHL21 CBARP ARID1B OR4D9 GPR61 PRKAB1 DGKQ ACSF3 CCND1 SLC25A18 IL18BP CD58 AIPL1 PDZRN4 RSPH6A IRX1 KCNIP2 SFT2D3 MXRA8 LPIN1 HOXA13 BNC1 SLC51B FZD7 CHD7 SLC1A2 ANXA2R HES1 ARL5C TCF20 ARHGEF25 FXYD1 HSF5 GSTM5 GRM4 LOXL3 TLR5 ELFN1 POU2AF1 ITIH4 FXYD6-FXYD2 WNT3 DGKZ RNASEH2B HLA-DPB1 MICB UCKL1 GABBR1 SLC2A7 RPS6KA4 CASZ1 RAP1GAP RNF207 SHOX2 SH3BP5 GPSM3 ARF1 IRF4 PTPRCAP DHRS7C ZBTB12 BANP NPAS1 B3GALT4 TNNI2 FOXC1 HRH1 GNA12 KAT6B PIMREG TIMP4 SLC11A1 POMC SKI LSP1 LOXHD1 SPINK8 MGST2 PDE4DIP GUCA2A TRMU ZBTB38 IL2RB RPH3AL CLDN9 P2RX3 SLC9A3 GLIS2 SP4 CPSF4L GSE1 ZBTB42 ANKRD23 HLA-A BST1 SPON2 SALL4 TNS1 NHLH2 TMEM52 GDF6 TNFAIP2 DDO ICAM2 PARVG PSPC1 REXO1 MRGPRF TAB1 ENDOV UPK1B NEUROG2 DAO CPN2 SLC67A1 PDE2A MT1A TNNT3 SDF2L1 IRF2BP1 ZBTB21 ARHGEF15 ARAP1 LFNG RLBP1 SH3TC1 DMTN N4BP3 GPR146 RNF17 CYTH1 SLC45A2 MAPK11 SECTM1 SPICE1 NEU1 SNX29 ADARB2 LRG1 NKX6-2 KREMEN1 PLEKHB1 CDC5L PROCR BSG ACSL5 FGR ZSWIM4 AZU1 SAPCD1 BTAF1 NEU4 IRF7 CYFIP1 DTYMK KCNH3 FABP6 NOS1 MRPL23 ME3 BRD1 ITPRIPL2 KMT2C INHBB NXPH4 ATP8B3 ETHE1 CHI3L1 DFFB CEP85 TCF7L2 MAL SLC22A15 TSPAN4 GATA6 HGFAC PRKCZ PSMB8 ABAT CDKN1A CNPY3 PTGER1 GHRHR ERFE IRX4 TCN2 ZNF469 SPEN BRICD5 PHTF2 USP40 IZUMO1 HSF2BP CAPS TRIM54 ENAH MAD1L1 SHROOM1 CD248 TSC2 SNX8 SLC45A4 ING1 TNK1 QTGAL ZNF750 SAMD11 LYRM2 SIRPB2 RETREG1 SP9 LRRN4CL MICALL2 DDR1 ITGB6 KLHL31 PLCB2 TMEM161A FAM174B RGS12 SCGB1A1 FEZ1 PIEZO1 SPEG SOAT2 MYO15B ABCF1 SELENON PEX10 RASL10A CLIC6 ASGR2 SLC6A11 PDGFA GUCA1B METRNL BARX1 TVP23A APOC3 RBM48 FOSB NFYA C10orf105 CD81 SELENOM MOB2 TAF4 SLC16A8 FHL2 RASA3 PRR15 FOXA1 PLAC9 SAA1 LRRC4 TMEM130 VSIG8 ALPK1 ADORA2A PEMT CRTC1 NFATC1 PPP1R9A CCR9 COL11A2 GGT7 GLI3 WFIKKN2 PRSS16 KCNK7 NOSTRIN CAMTA1 PAM ST3GAL4 BARX2 TNNC1 ALOX5AP BIVM-ERCC5 RTN4RL1 TEX35 FOXK2 MPND C1orf159 CRIP2 ANP32A STRA6 AMZ2 UST FAM20C CHMP6 RASL10B SCML4 SKIDA1 SFRP1 HLX SLC12A4 COQ8A VASN RHPN1 VARS2 MUC22 OR2H2 CYP21A2 MAP7D1 NKX6-3 OPALIN PSKH2 EPHB4 NOTUM UBC DIP2C CYP2W1 ADI1 CLYBL REC8 CPT1B ARHGAP24 ITGB1BP1 CDKN3 IL22RA1 USP3 MXD4 GPX3 PNMA1 FGFRL1 OPA3 PPP1R11 TMEM129 DOCK9 SMO PDE6B ARID3A CHKA AGAP2 ENPP2 CELF2 KLF11 MKX TRIM26 SPAG6 WBP1L TMEM208 S100PBP
